Paper: PMC6414679 (part 3 of 3)
Gene lists read by software from the paper's tables and supplementary files (Rummagene). Names were converted to human gene symbols, whatever the organism studied; row order is not kept.

Column: 41598_2019_40787_MOESM6_ESM.xlsx-L-Gene_Symbol
Caption: identified 7 pathways that were shared across both types of genome-wide analyses (Suppl. File **6A,B**)  Suppl. File 6
Genes (164): APC APC2 ATM ATP6V0A1 ATP6V0A4 AXIN1 BAX BCAP31 BCL2 BCL2L1 CASP8 CCNA1 CCNA2 CCND1 CCND3 CDC42 CDK6 CDKN1A CHAD CHD4 CHUK COL1A2 COL2A1 COL4A1 COL4A2 COL4A4 COL4A5 COL6A1 COL6A2 COL6A3 COL6A6 COL9A3 CREB3L1 CREB3L2 CREB3L3 CREB3L4 CREB5 CREBBP CSNK1A1 DLG2 DLG3 DVL2 EGF EGFR EIF2AK2 FASLG FN1 FZD1 FZD7 FZD9 GNAS GSK3B HDAC1 HDAC10 HDAC11 HDAC3 HDAC4 HDAC5 HDAC7 HES2 HES3 HES7 HLA-A HLA-C HLA-G IFNA14 IFNAR1 IFNAR2 IKBKB IKBKE IRF1 IRF3 ITGA1 ITGA3 ITGA5 ITGA6 ITGA7 ITGA8 ITGA9 ITGB5 ITGB7 JAK1 KRAS LAMA1 LAMA3 LAMA4 LAMA5 LAMC3 LFNG LLGL2 MAGI1 MAML3 MAP2K1 MAP2K2 MTOR NHERF1 NOTCH1 NOTCH2 NOTCH4 OASL PALS1 PARD3 PARD6A PATJ PIK3R1 PIK3R2 PIK3R3 PKM PPP2R1A PPP2R2A PPP2R2B PPP2R2C PPP2R2D PPP2R3C PPP2R5C PPP2R5D PPP2R5E PRKACG PRKCI PRKCZ PTGS2 PTK2 PXN RAF1 RB1 RBL1 RBL2 RBPJL RHEB SCRIB SOS1 SPP1 STAT1 STAT2 TCF7 TCF7L1 TCF7L2 TERT THBS1 THBS2 THBS4 TNF TNR TNXB TRADD TRAF3 TUBG2 TYK2 UBE3A UBR4 VEGFA VWF WNT10A WNT10B WNT16 WNT2 WNT2B WNT3 WNT3A WNT5A WNT5B WNT6 WNT7A WNT9B

Column: 41598_2019_40787_MOESM6_ESM.xlsx-M-Gene_Symbol
Caption: identified 7 pathways that were shared across both types of genome-wide analyses (Suppl. File **6A,B**)  Suppl. File 6
Genes (81): ADCY4 ADCY7 AKT3 BCR BID BRCA2 CASP8 CBL CCNA1 CCNE2 COL4A1 COL4A2 CSF2RA CXCL12 CXCL8 CXCR4 DAPK1 DVL3 EDNRA EDNRB EGFR EPAS1 ETS1 F2R FGF21 FGF9 FN1 FZD4 FZD6 GLI3 GNA12 GNAI1 GNAI2 GNAI3 GNB1 GNB3 GNB4 GNB5 GNG11 GNG2 GNGT1 GNGT2 GSTP1 HDAC1 HIF1A IGF1 ITGA6 ITGAV JUN KIT KITLG LAMA4 LAMB1 LAMB3 LAMC1 LEF1 LPAR2 LPAR4 LPAR5 LPAR6 MECOM MMP2 NFKBIA NKX3-1 PDGFRB PLCB4 PLCG2 PLD1 PRKACB PRKCG PTEN PTK2 RALB STAT5B TCF7L1 TGFB2 TGFB3 TGFBR2 TP53 TRAF5 ZBTB16

Column: 41598_2019_40787_MOESM6_ESM.xlsx-N-Gene_Symbol
Caption: identified 7 pathways that were shared across both types of genome-wide analyses (Suppl. File **6A,B**)  Suppl. File 6
Genes (210): ABL1 ADCY1 ADCY2 ADCY3 ADCY4 ADCY5 ADCY6 ADCY8 ADCY9 AGTR1 APC APC2 AR ARAF ARHGEF1 ARHGEF12 ARNT ARNT2 AXIN1 BAX BCL2 BCL2L1 BCR BID BIRC2 BIRC5 BMP4 CASP8 CASP9 CBLB CBLC CCNA1 CCND1 CDC42 CDH1 CDK6 CDKN1A CEBPA CHUK COL4A1 COL4A2 COL4A4 COL4A5 CREBBP CSF1R CTBP1 CTBP2 CTNNA1 CTNNA3 CUL2 CXCL8 DAPK2 DAPK3 DVL2 E2F3 EDNRB EGF EGFR EPAS1 ERBB2 ETS1 FASLG FGF1 FGF10 FGF11 FGF12 FGF13 FGF14 FGF17 FGF18 FGF19 FGF23 FGF4 FGF7 FGF8 FGFR1 FGFR3 FLT3 FLT3LG FN1 FZD1 FZD7 FZD9 GLI2 GLI3 GNA12 GNAI1 GNAI2 GNAI3 GNAQ GNAS GNB2 GNG12 GNG5 GNG7 GNG8 GNGT2 GSK3B HDAC1 HHIP HIF1A HSP90AA1 HSP90AB1 IKBKB ITGA3 ITGA6 JAK1 JUP KIT KITLG KRAS LAMA1 LAMA3 LAMA4 LAMA5 LAMC3 LEF1 LPAR1 MAP2K1 MAP2K2 MAPK10 MAPK9 MAX MECOM MITF MLH1 MTOR NCOA4 NFKB2 NTRK1 PDGFA PDGFB PIAS2 PIK3R1 PIK3R2 PIK3R3 PLCB1 PLCB2 PLCB3 PLCB4 PLCG2 PLD1 PML PRKACG PRKCA PRKCB PRKCG PTCH1 PTCH2 PTGER3 PTGS2 PTK2 RAC1 RAD51 RAF1 RALBP1 RARA RARB RASGRP1 RASGRP2 RASGRP3 RASSF1 RASSF5 RB1 RET ROCK2 RUNX1 RUNX1T1 RXRA RXRB SKP2 SLC2A1 SMAD2 SMAD3 SMAD4 SMO SOS1 STAT1 SUFU TCF7 TCF7L1 TCF7L2 TFG TGFA TGFB1 TGFB3 TGFBR1 TGFBR2 TPM3 TRAF1 TRAF2 TRAF3 TRAF5 TRAF6 VEGFA VHL WNT10A WNT10B WNT16 WNT2 WNT2B WNT3 WNT3A WNT5A WNT5B WNT6 WNT7A WNT9B XIAP ZBTB16

Column: 41598_2019_40787_MOESM6_ESM.xlsx-O-Gene_Symbol
Caption: identified 7 pathways that were shared across both types of genome-wide analyses (Suppl. File **6A,B**)  Suppl. File 6
Genes (43): AKT3 CAV1 CAV2 CAV3 CBL CD44 CTTN EGFR ELK1 EZR FLNA FLNB FN1 FZD4 FZD6 HCLS1 HIF1A HOXD10 HSPB2 HSPG2 IGF1 IQGAP1 ITGAV ITGB5 ITPR1 KDR LUM MAPK12 MMP2 MSN PDCD4 PLAUR PLCG2 PRKACB PRKCG PTK2 RPS6KB1 SDC1 TGFB2 TIAM1 TLR4 TP53 TWIST1

Column: 41598_2019_40787_MOESM6_ESM.xlsx-P-Gene_Symbol
Caption: identified 7 pathways that were shared across both types of genome-wide analyses (Suppl. File **6A,B**)  Suppl. File 6
Genes (108): ACTG1 ANK1 ANK2 ANK3 ARAF ARHGEF1 ARHGEF12 CAMK2B CAMK2D CAMK2G CAV1 CAV2 CBLB CBLC CCND1 CDC42 CDKN1A COL21A1 CTSL CTTN DCN DDX5 DROSHA EGFR ELK1 ERBB2 ERBB3 ERBB4 ESR1 EZR FASLG FGFR1 FLNB FN1 FRS2 FZD1 FZD7 FZD9 GAB1 GPC1 GPC3 HIF1A HOXD10 HPSE2 HSPB2 HSPG2 IGF2 ITGA5 ITGB5 ITPR1 ITPR2 ITPR3 KDR KRAS MAP2K1 MAP2K2 MAPK12 MAPK14 MRAS MTOR NUDT16L1 PDCD4 PIK3R1 PIK3R2 PIK3R3 PLAUR PLCE1 PLCG2 PPP1R12A PPP1R12B PPP1R12C PRKACG PRKCA PRKCB PRKCG PTCH1 PTK2 PTPN11 PXN RAC1 RAF1 ROCK2 RRAS2 SDC2 SLC9A1 SMAD2 SMO SOS1 SRC TGFB1 THBS1 TIAM1 TIMP3 TNF VAV2 VEGFA WNT10A WNT10B WNT16 WNT2 WNT2B WNT3 WNT3A WNT5A WNT5B WNT6 WNT7A WNT9B

Column: 41598_2019_40787_MOESM4_ESM.xlsx-C-Gene_Symbol
Caption: misregulation in cancer’, ‘Colorectal cancer’, ‘Small cell lung cancer’, ‘Pathways in cancer’ (Suppl. File **4A**)  Suppl. File 4
Genes (58): ADCY3 AGTR1 APPL1 AR AXIN2 BIRC5 CBLB CDK4 CDKN1A CDKN1B CKS2 COL4A1 COL4A4 CRK CSF3R CTNNA1 DVL3 E2F3 EDNRB EGLN1 EGLN3 F2RL3 FOS FOXO1 FZD4 GNA13 GSK3B HGF HIF1A HSP90AA1 IL6 ITGA2 LAMA3 LAMA5 LAMC1 MLH1 MYC NFKBIA NKX3-1 PPARD PRKACB RARA RASGRP3 RASSF5 RUNX1T1 SKP2 SMAD3 SMO SOS1 STAT3 TCF7L2 TGFB2 TGFB3 TP53 VEGFA WNT5A WNT9A ZBTB16

Column: 41598_2019_40787_MOESM4_ESM.xlsx-D-Gene_Symbol
Caption: misregulation in cancer’, ‘Colorectal cancer’, ‘Small cell lung cancer’, ‘Pathways in cancer’ (Suppl. File **4A**)  Suppl. File 4
Genes (40): ANK1 ANK3 CBLB CD63 CDKN1A CTTN DDX5 DROSHA ELK1 ESR1 FLNB FZD4 GAB1 HBEGF HGF HIF1A IQGAP1 ITGA2 ITGA5 ITGB3 ITPR3 KDR MSN MYC NANOG PLAU PRKACB RRAS2 SDC4 SMO SOS1 STAT3 TGFB2 THBS1 TIMP3 TLR4 TP53 VEGFA WNT5A WNT9A

Column: 41598_2019_40787_MOESM4_ESM.xlsx-E-Gene_Symbol
Caption: misregulation in cancer’, ‘Colorectal cancer’, ‘Small cell lung cancer’, ‘Pathways in cancer’ (Suppl. File **4A**)  Suppl. File 4
Genes (195): ABL1 ADCY1 ADCY2 ADCY3 ADCY5 ADCY6 ADCY7 ADCY8 ADCY9 AGTR1 AKT1 APC APC2 APPL1 AR ARAF ARHGEF1 ARHGEF12 ARNT ARNT2 AXIN1 BCL2 BCL2L1 BCR BDKRB1 BDKRB2 BIRC7 BMP4 BRAF BRCA2 CASP8 CASP9 CCDC6 CCND1 CDC42 CDH1 CDK6 CDKN1A CDKN1B CDKN2A CEBPA CHUK COL4A1 COL4A2 COL4A5 COL4A6 CREBBP CRK CRKL CSF1R CSF3R CTBP2 CTNNA2 CTNNB1 CUL2 DAPK1 DAPK2 DAPK3 DCC DVL3 E2F1 EDNRA EDNRB EGF EGFR EPAS1 ETS1 F2RL3 FGF1 FGF12 FGF13 FGF18 FGF23 FGF5 FGFR1 FGFR2 FGFR3 FN1 FOS FZD1 FZD5 FZD7 FZD8 GLI2 GLI3 GNA11 GNA12 GNAI2 GNAQ GNAS GNB1 GNG12 GNG5 GNG7 GNGT2 GSK3B GSTP1 HDAC2 HK3 HSP90AA1 IGF1R IKBKB IKBKG ITGA2 ITGA3 ITGA6 ITGAV ITGB1 JUP KIF7 KIT KITLG LAMA1 LAMA3 LAMA5 LAMB1 LAMB2 LAMC1 LAMC3 LPAR3 MAP2K1 MAPK3 MAPK8 MECOM MET MITF MMP9 MSH3 NCOA4 NFKB1 NFKB2 NOS2 NTRK1 PDGFRA PIAS2 PIK3R2 PIK3R3 PLCB1 PLCB3 PLCB4 PLCG2 PLD1 PLEKHG5 PRKACA PRKCA PTCH1 PTEN PTGER2 PTGER3 PTGER4 PTK2 RAC1 RAC3 RAF1 RALBP1 RARA RASGRP1 RASGRP3 RASGRP4 RASSF1 RASSF5 RB1 RET RUNX1 RUNX1T1 RXRA RXRB SMAD3 SMAD4 SMO STAT3 STAT5B STK4 SUFU TCF7 TCF7L1 TCF7L2 TGFB1 TGFBR1 TGFBR2 TRAF1 TRAF5 VEGFC VHL WNT1 WNT10A WNT16 WNT3 WNT3A WNT4 WNT6 WNT9A WNT9B XIAP ZBTB16

Column: 41598_2019_40787_MOESM4_ESM.xlsx-F-Gene_Symbol
Caption: misregulation in cancer’, ‘Colorectal cancer’, ‘Small cell lung cancer’, ‘Pathways in cancer’ (Suppl. File **4A**)  Suppl. File 4
Genes (108): ACTB ACTG1 AKT1 ANK1 ANK2 ANK3 ARAF ARHGEF1 ARHGEF12 BRAF CAMK2B CAMK2D CAMK2G CAV3 CCND1 CD63 CDC42 CDKN1A COL21A1 CTNNB1 CTSL CTTN DROSHA EGFR EIF4B ERBB3 ERBB4 ESR1 EZR FGFR1 FLNA FLNB FLNC FN1 FZD1 FZD5 FZD7 FZD8 GAB1 GPC1 GPC3 HBEGF HPSE HPSE2 HSPG2 IGF1R IGF2 IHH ITGA2 ITGA5 ITGAV ITGB1 ITGB3 ITPR1 ITPR2 ITPR3 KDR LUM MAP2K1 MAPK12 MAPK13 MAPK14 MAPK3 MET MMP9 MRAS MSN NANOG NUDT16L1 PAK1 PDCD4 PIK3R2 PIK3R3 PLAUR PLCG2 PPP1CA PPP1CC PPP1R12A PRKACA PRKCA PTCH1 PTK2 PXN RAC1 RAF1 RDX RRAS2 SDC2 SMO SRC STAT3 TFAP4 TGFB1 THBS1 TIAM1 TIMP3 TLR2 TNF VAV2 WNT1 WNT10A WNT16 WNT3 WNT3A WNT4 WNT6 WNT9A WNT9B

Column: 41598_2019_40787_MOESM4_ESM.xlsx-G-Gene_Symbol
Caption: misregulation in cancer’, ‘Colorectal cancer’, ‘Small cell lung cancer’, ‘Pathways in cancer’ (Suppl. File **4A**)  Suppl. File 4
Genes (70): ADCY3 ATF1 BIRC5 BMP2K CBLB CD14 CD63 CDK4 CDKN1A CKS2 COL4A1 CRK CSF3R CTNNA1 CTTN DDIT3 DDX5 DOT1L E2F3 EDNRB EGLN1 EGLN3 ELK1 F2RL3 FCGR1A FLNB FOS FOXO1 GADD45A GADD45B GNA13 GSK3B HBEGF HGF HIF1A HSP90AA1 IL6 IQGAP1 ITGA2 ITGA5 ITGB3 ITPR3 KDR LAMA5 LAMC1 MMP3 MSN MYC NFKBIZ NKX3-1 NR4A3 PLAU PMAIP1 PPARD RARA RASSF5 RRAS2 SDC4 SMAD3 STAT3 TFE3 TGFB2 TGFB3 THBS1 TIMP3 TLR4 TP53 VEGFA WNT9A ZBTB16

Column: 41598_2019_40787_MOESM4_ESM.xlsx-H-Gene_Symbol
Caption: misregulation in cancer’, ‘Colorectal cancer’, ‘Small cell lung cancer’, ‘Pathways in cancer’ (Suppl. File **4A**)  Suppl. File 4
Genes (37): AGTR1 ANK1 ANK3 APAF1 APPL1 AR ATM AXIN2 BAIAP3 CDKN1B COL4A4 DROSHA DVL3 ESR1 EYA1 FZD4 GAB1 GADD45G GOLPH3L LAMA3 LDB1 MEIS1 MLH1 NANOG NFKBIA PRKACB RASGRP3 RUNX1T1 SIN3A SIX1 SKP2 SLC45A3 SMO SOS1 SUPT3H TCF7L2 WNT5A

Column: 41598_2019_40787_MOESM4_ESM.xlsx-I-Gene_Symbol; 41598_2019_40787_MOESM4_ESM.xlsx-J-Gene_Symbol
Caption: misregulation in cancer’, ‘Colorectal cancer’, ‘Small cell lung cancer’, ‘Pathways in cancer’ (Suppl. File **4A**)  Suppl. File 4
Genes (23): ADCY3 CD63 COL4A1 CRK CTTN DOT1L F2RL3 FLNB FOS GSK3B ITGA2 ITGB3 ITPR3 KDR LAMA5 MSN RARA RASSF5 SMAD3 STAT3 THBS1 TIMP3 WNT9A

Column: 41598_2019_40787_MOESM4_ESM.xlsx-K-Gene_Symbol; 41598_2019_40787_MOESM4_ESM.xlsx-L-Gene_Symbol
Caption: misregulation in cancer’, ‘Colorectal cancer’, ‘Small cell lung cancer’, ‘Pathways in cancer’ (Suppl. File **4A**)  Suppl. File 4
Genes (12): AGTR1 ANK3 APAF1 ATM DROSHA ESR1 GAB1 GADD45G LAMA3 NANOG RUNX1T1 SMO

Column: 41598_2019_40787_MOESM8_ESM.xlsx-A-Gene_Symbol; 41598_2019_40787_MOESM8_ESM.xlsx-B-Gene_Symbol; 41598_2019_40787_MOESM8_ESM.xlsx-C-Gene_Symbol; 41598_2019_40787_MOESM8_ESM.xlsx-D-Gene_Symbol; 41598_2019_40787_MOESM8_ESM.xlsx-E-Gene_Symbol; and 1 more
Caption: chronic RE transcriptome analysis, (full 51 gene list can be found in (Suppl. File **8A,B**)  Suppl. File 8
Genes (51): AFAP1 AHR ARHGDIB ASAP1 CAPN2 COL4A1 CORO1C CRISPLD2 CTDSP1 DDR2 EDNRB ELOVL5 FAM111A FLNB FRMD8 GDF10 GTF2IRD1 HMCN1 JOSD1 KAT7 KDR MAML3 MBP MCTP1 MYH10 MYH9 NDEL1 NEDD9 NRN1 PDE4D PFKP PHC2 PHF21A PITPNC1 PLK2 PLXNA2 PMP22 RBPMS RHOBTB2 SLC27A3 SLC6A1 SLC7A1 SRGAP1 SRGN STAMBPL1 TMEM144 TRPS1 TSHZ3 UBTF ZBTB16 ZMIZ1
